Paper: PMC11914943
Gene lists read by software from the paper's tables and supplementary files (Rummagene). Names were converted to human gene symbols, whatever the organism studied; row order is not kept.

Column: FSB2-39-e70408-s001.xlsx-Supplemental_Table_2-Supplemental_Table_2_Genes_differentially_regulated_between_L_reuteri_strains_6475_and_17938_in_induced_and_uninduced_HIEs
Genes (592): A3GALT2, AAK1, AANAT, ABTB3, ACBD6, ACCS, ACER2, ACKR2, ADA, ADAM17, ADAMTS2, ADGRA2, ADGRD1, ADGRG6, ADGRG7, ADGRL3, ADRA2C, AFG2A, AGT, AHR, AKR7L, ALOX5AP, ALPL, AMDHD2, AMER3, ANAPC10, ANKDD1A, ANKFN1, ANO1, AOAH, APC2, APOA1, APOA4, APOC1, APOL6, APOM, AQP1, AQP7, ARC, AREG, ARHGAP8, ARHGEF25, ARHGEF6, ARL6IP4, ARMH1, ASB16, ASCL5, ASIC4, ASNS, ASPM, ATAD5, ATF3, ATP12A, ATP2B3, ATP5MC1, ATP5MF, ATP5MJ, AVP, AXIN2, B3GALT5, B3GNT4, B3GNT6, BARD1, BICC1, BMAL2, BORCS8, BRMS1L, BST1, C12orf76, C15orf62, C16orf46, C1QTNF12, C1orf105, C1orf162, C5AR1, C6orf15, C8G, CA3, CABP1, CAMK1, CAMK1G, CAPN3, CATSPER2, CBR3, CCDC148, CCDC188, CCDC28B, CCDC30, CCDC78, CCER2, CCK, CCL2, CCL25, CCN1, CCN2, CCN4, CD109, CD52, CDC7, CDCA7, CDH12, CDH22, CDHR1, CDK11A, CDK5RAP3, CDKL3, CDKL5, CDYL2, CEACAM7, CEBPA, CELA3A, CENPH, CENPQ, CEP15, CERS1, CERS6, CFAP263, CGREF1, CHAD, CHRND, CHST2, CHST6, CIMIP2A, CIMIP2C, CLCA4, CLEC11A, CLEC18B, CLEC4G, CLIC4, CLIC5, CLMB, CLPS, CLRN1, CLSTN2, CNFN, CNTFR, COL22A1, COL2A1, COMMD3, COPS9, COQ10A, COX8A, CPVL, CPXM1, CRIP1, CSDC2, CSNK2B, CTRB1, CWF19L2, CX3CL1, CXCL2, CXCL3, CXCL8, CXCR3, CYP51A1, DACT2, DCDC2B, DCST1, DDIT3, DDTL, DDX60, DEFA6, DEFB131A, DHRS2, DLEC1, DMBT1, DNAH5, DNASE1L2, DPF1, DPYSL4, DRD1, DSG3, DTX3, DUOX2, DUOXA2, E2F2, E2F7, EBF2, EGFR, EGR1, EHF, EID2B, EIF5B, EMILIN3, ENO3, ENPP7, EPHX4, ERICH2, ETV1, ETV2, F7, FABP6, FAM110B, FAM163A, FAM167A, FAM229A, FAM47E, FAM78A, FAT1, FBLL1, FBXO17, FBXW10B, FER1L6, FGF19, FKBP7, FMN1, FOSB, FOSL1, FOXC2, FOXE1, FRAS1, FREM2, FRMD3, FZD5, G6PC1, GADD45B, GALNT16, GALNT4, GALT, GAST, GCK, GCNA, GCNT4, GCOM1, GHRL, GIP, GLI4, GLS2, GNB3, GNG8, GOLGA8B, GP6, GPM6B, GPR152, GPS2, GREP1, GRIK3, GRIK5, GRIN2A, GSTM2, GSTT2, GUCY1B1, H1-4, H4C3, HDAC10, HEYL, HIC1, HLA-DMA, HOXC5, HOXC8, HSPA13, HSPG2, IARS1, ICAM1, ICAM5, IFITM1, IFNE, IGF2BP3, IL18BP, IL1R1, INHA, IQGAP2, ITGA2, ITGAE, ITGB7, ITIH3, IZUMO1, IZUMO4, JAK3, KCNC1, KCNG1, KCNH8, KCNJ2, KCNJ5, KCNN3, KCNS1, KIF20B, KIF26B, KIRREL2, KLHDC8A, KLKB1, KRABD2, L3HYPDH, LAG3, LAIR2, LAMP3, LAMTOR5, LBX2, LCA5, LCN12, LENG8, LGR4, LHB, LHFPL6, LIMS2, LIN37, LMNB1, LPCAT2, LRP1, LRP8, LRRC71, LSMEM1, LUM, LYG1, LYPD5, LZTS1, MADCAM1, MAP1A, MAP1LC3BP1, MAP3K12, MCCD1, MEIOSIN, MEIS3, MGAM2, MIDEAS, MIS18A, MLN, MMP1, MORN3, MRGPRE, MRPL33, MS4A10, MS4A15, MSANTD1, MST1, MT1E, MT1F, MT1G, MT1H, MT1M, MT2A, MTLN, MTMR8, MTPN, MUC17, MUC5AC, MUC5B, MUC6, MYB, MYH9, NAALADL2, NAP1L5, NCR3LG1, NDUFA11, NDUFA2, NDUFB1, NEDD8, NHERF4, NIBAN1, NID1, NIM1K, NLGN3, NLRP6, NNAT, NOS2, NOTCH2, NOTUM, NPFF, NPIPA5, NPIPB15, NPW, NPY, NR4A3, NRCAM, NRG4, NRGN, NRP1, NRTN, NTS, NTSR1, NUTM2G, OAS2, OAS3, OGFOD2, OLFM4, OMP, OPN3, OR2A7, OXER1, OXT, P2RY1, PAEP, PAG1, PAQR5, PCDHB9, PCDHGA9, PCDHGB6, PCDHGC3, PDE11A, PDZD7, PEAK3, PET100, PEX39, PHGDH, PHIP, PIERCE2, PLA2G1B, PLAC9, PLCXD2, PLIN1, PLIN4, PLPPR3, PMAIP1, POLD4, POLR1H, POLR2L, PON1, PPFIA4, PPP1R3E, PRDM1, PRODH, PRRT1, PRSS53, PSAT1, PSENEN, PTCHD1, PTGES3L, PTGS1, PTPN14, PTPRJ, PTTG1, PXMP2, PYGM, RAB23, RACGAP1, RAD54L, RARB, RASA4B, RASD1, RBP2, RBX1, RELL1, RGMA, RGR, RGS7, RHD, RNF169, RP1L1, RPL17, RPP21, RRAD, RREB1, RSPH14, RSRP1, RTKN2, RTN4RL2, RUNX2, RWDD3, S100A1, S100P, SACK1B, SAMD15, SAT2, SAXO3, SAXO4, SCD, SCGB1C1, SCLY, SCML2, SCN1B, SCTR, SCUBE1, SEC31B, SEMA3C, SERINC5, SERPINB7, SGCA, SHANK2, SHBG, SHD, SI, SLC12A2, SLC16A10, SLC22A13, SLC26A3, SLC28A3, SLC2A5, SLC34A2, SLC35D3, SLC38A4, SLC5A4, SLC6A13, SLC9B2, SLCO4C1, SMCR8, SMIM10L2A, SMIM5, SMKR1, SNRPN, SNTB1, SNX22, SOCS3, SORL1, SPACA4, SPACA6, SPATA25, SPDYE1, SPDYE5, SPINK4, SPTBN1, SREK1IP1, SRGAP1, SRGAP2C, SRPK3, SST, STAC3, STK31, STK32A, STON1, STPG3, SULT1E1, SULT2A1, SYCE1L, SYNPR, SYP, SYT2, SYTL5, TAC3, TBX19, TEKTIP1, TFPI2, TGFBR3L, THEMIS2, TIPARP, TLR3, TLR4, TMA7, TMEM132B, TMEM132C, TMEM17, TMEM258, TMEM266, TMEM74B, TMEM86B, TMPPE, TMPRSS9, TNFSF15, TPM2, TRAF3IP3, TRIM17, TRIM67, TRIM9, TRMT112, TRMT9B, TRPC4, TRPV1, TRPV2, TSC22D2, TSNAXIP1, TSPAN11, TSSK6, TSTD1, TTK, TTLL2, TTYH1, UBAP1L, UBASH3B, UBE4A, UCHL1, UGT1A10, UGT1A4, UGT1A6, UGT1A8, UGT2A3, ULBP3, UPB1, UQCR11, UTRN, VAV3, WASHC1, WDPCP, WDR83OS, WFDC2, WNT7B, XRCC3, YJEFN3, YPEL4, ZBED6, ZBTB41, ZC3H12C, ZDHHC20, ZMYND15, ZNF214, ZNF223, ZNF285, ZNF322, ZNF483, ZNF485, ZNF540, ZNF692, ZNF92, ZP1

Column: FSB2-39-e70408-s001.xlsx-Supplemental_Table_2-Unnamed_16
Genes (618): A3GALT2, AAK1, AANAT, ABTB3, ACCS, ACER2, ACKR2, ADA, ADAM17, ADAMTS2, ADGRA2, ADGRD1, ADGRG6, ADGRG7, ADGRL3, ADRA2C, AFG2A, AGT, AHR, AKR7L, ALOX5AP, ALPL, AMDHD2, AMER3, ANAPC10, ANKDD1A, ANKFN1, ANO1, AOAH, APC2, APOA1, APOA4, APOC1, APOL6, APOM, AQP1, AQP7, ARC, AREG, ARHGAP11B, ARHGAP8, ARHGEF25, ARHGEF6, ARL6IP4, ARMH1, ASB16, ASCL5, ASIC4, ASNS, ASPM, ATAD5, ATF3, ATP12A, ATP2B3, ATP5MC1, ATP5MF, ATP5MJ, AVP, AXIN2, B3GALT5, B3GNT4, B3GNT6, BARD1, BICC1, BMAL2, BORCS8, BRMS1L, BST1, C12orf76, C15orf62, C16orf46, C1QTNF12, C1orf105, C1orf162, C5AR1, C6orf15, C8G, CA3, CABIN1, CABP1, CAMK1, CAMK1G, CAPN3, CATSPER2, CBR3, CCDC148, CCDC28B, CCDC30, CCDC78, CCER2, CCK, CCL2, CCL25, CCN1, CCN2, CCN4, CD109, CD52, CDC7, CDCA7, CDH12, CDH22, CDHR1, CDK11A, CDK5RAP3, CDKL3, CDKL5, CDYL2, CEACAM7, CEBPA, CELA3A, CENPH, CENPQ, CEP15, CERS1, CERS6, CFAP263, CGREF1, CHAD, CHRND, CHST2, CHST6, CIMIP2A, CIMIP2C, CLCA4, CLEC11A, CLEC18B, CLEC4G, CLIC4, CLIC5, CLMB, CLPS, CLRN1, CLSTN2, CNFN, CNTFR, COL22A1, COL2A1, COMMD3, COMMD9, COPS9, COQ10A, COX8A, CPVL, CPXM1, CRIP1, CRYBG3, CSDC2, CSNK2B, CTRB1, CWF19L2, CX3CL1, CXCL2, CXCL3, CXCL8, CXCR3, CYP51A1, DACH1, DACT2, DCDC2B, DCST1, DDIT3, DDTL, DDX60, DEFA6, DEFB131A, DHRS2, DISP2, DLEC1, DMBT1, DNAH5, DNASE1L2, DPF1, DPYSL4, DRD1, DSG3, DTX3, DUOX2, DUOXA2, E2F2, E2F7, EBF2, EGFR, EGR1, EHF, EID2B, EIF5B, EMILIN3, ENO1, ENO3, ENPP7, EPHX4, EPPK1, ERICH2, ETV1, ETV2, F7, FABP6, FAM110B, FAM163A, FAM167A, FAM229A, FAM47E, FAM78A, FAT1, FBLL1, FBXO17, FBXW10B, FCGBP, FER1L6, FGF19, FKBP7, FMN1, FOSB, FOSL1, FOXC2, FOXE1, FRAS1, FREM2, FRMD3, FZD5, G6PC1, GADD45B, GALNT16, GALNT4, GALT, GAST, GCK, GCNA, GCNT4, GCOM1, GDF10, GHRL, GIP, GLI4, GLS2, GNB3, GNG8, GOLGA6L9, GOLGA8B, GP6, GPM6B, GPR152, GPR179, GPS2, GREP1, GRIK3, GRIK5, GRIN2A, GSTM2, GSTT2, GUCY1B1, H1-4, H4C12, H4C3, H4C5, HDAC10, HEYL, HIC1, HLA-DMA, HOXC5, HOXC8, HSPA13, HSPG2, IARS1, ICAM1, ICAM5, IFITM1, IFNE, IGF2BP3, IL18BP, IL1R1, INHA, IQGAP2, ITGA2, ITGAE, ITGB7, ITIH3, IZUMO1, IZUMO4, JAK3, KCNC1, KCNG1, KCNH8, KCNJ2, KCNJ5, KCNN3, KCNS1, KIF20B, KIF26B, KIRREL2, KLHDC8A, KLKB1, KRABD2, L3HYPDH, LAG3, LAIR2, LAMP3, LAMTOR5, LBX2, LCA5, LCN12, LENG8, LGR4, LHB, LHFPL6, LIMS2, LIN37, LMNB1, LOC102724197, LPCAT2, LRP1, LRP8, LRRC71, LSMEM1, LUM, LYG1, LYPD5, LZTS1, MACF1, MADCAM1, MAP1A, MAP3K12, MCCD1, MEIS3, MICAL2, MIDEAS, MIS18A, MLN, MMP1, MORN3, MRGPRE, MRPL33, MS4A10, MS4A15, MSANTD1, MSMB, MST1, MT-ATP8, MT-CO2, MT-CO3, MT-CYB, MT-ND1, MT-ND2, MT-ND3, MT-ND4, MT1E, MT1F, MT1G, MT1H, MT1M, MT2A, MTLN, MTMR8, MTPN, MUC17, MUC5AC, MUC5B, MUC6, MYB, MYH9, NAALADL2, NAP1L5, NCBP3, NCR3LG1, NDUFA11, NDUFA2, NDUFB1, NEDD8, NHERF4, NIBAN1, NID1, NIM1K, NLGN3, NLRP6, NNAT, NOS2, NOTCH2, NOTUM, NPEPL1, NPFF, NPIPA5, NPIPB15, NPW, NPY, NR4A3, NRCAM, NRG4, NRGN, NRP1, NRTN, NTS, NTSR1, NUTM2G, OAS2, OAS3, OGFOD2, OLFM4, OMP, OPN3, OR2A7, OXER1, OXT, P2RY1, PAEP, PAG1, PAQR5, PCDHB9, PCDHGA9, PCDHGB6, PCDHGC3, PDE11A, PDZD7, PEAK3, PET100, PEX39, PHGDH, PHIP, PIERCE2, PLA2G1B, PLAC9, PLCXD2, PLIN1, PLIN4, PLPPR3, PMAIP1, PNLIPRP2, POLD4, POLR1H, POLR2J3, POLR2L, PON1, PPFIA4, PPP1R3E, PPP1R3F, PRDM1, PRODH, PRRT1, PRSS53, PSAT1, PSENEN, PTCHD1, PTGES3L, PTGS1, PTPN14, PTPRJ, PTTG1, PXMP2, PYGM, RAB23, RACGAP1, RAD54L, RARB, RASA4B, RASD1, RBP2, RBX1, RELL1, RGMA, RGR, RGS7, RHD, RNF169, RP1L1, RPL17, RPP21, RRAD, RREB1, RSPH14, RSRP1, RTKN2, RTN4RL2, RUNX2, RWDD3, S100A1, S100P, SACK1B, SAMD15, SAT2, SAXO3, SAXO4, SCD, SCGB1C1, SCLY, SCML2, SCN1B, SCTR, SCUBE1, SEC31B, SEMA3C, SERINC5, SERPINB7, SGCA, SHANK2, SHBG, SHD, SI, SLC12A2, SLC16A10, SLC22A13, SLC26A3, SLC28A3, SLC2A5, SLC34A2, SLC35D3, SLC38A4, SLC5A4, SLC6A13, SLC6A14, SLC9B2, SLCO4C1, SMCR8, SMIM5, SMKR1, SNRPN, SNTB1, SNX22, SOCS3, SORL1, SPACA4, SPACA6, SPATA25, SPDYE1, SPDYE6, SPINK4, SPTBN1, SREK1IP1, SRGAP1, SRGAP2C, SRPK3, SST, STAC3, STK31, STK32A, STON1, STPG3, SULT1E1, SULT2A1, SYCE1L, SYNE3, SYNPR, SYP, SYT2, SYTL5, TAC3, TBX19, TEKTIP1, TFPI2, TGFBR3L, THEMIS2, TIPARP, TLR3, TLR4, TMA7, TMEM132B, TMEM132C, TMEM17, TMEM258, TMEM266, TMEM74B, TMEM86B, TMPPE, TMPRSS9, TNFSF15, TPM2, TRAF3IP3, TRIM17, TRIM67, TRIM9, TRMT112, TRMT9B, TRPC4, TRPV1, TRPV2, TSC22D2, TSNAXIP1, TSPAN11, TSSK6, TSTD1, TTK, TTLL2, TTYH1, UBAP1L, UBASH3B, UBE4A, UCHL1, UGT1A1, UGT1A10, UGT1A4, UGT1A6, UGT2A3, ULBP3, UPB1, UQCR11, UTRN, VAV3, WDPCP, WDR83OS, WFDC2, WNT7B, XRCC3, YJEFN3, YPEL4, ZBED6, ZBTB41, ZC3H12C, ZDHHC20, ZMYND15, ZNF214, ZNF223, ZNF285, ZNF322, ZNF483, ZNF485, ZNF540, ZNF692, ZNF92, ZP1

Column: FSB2-39-e70408-s001.xlsx-Supplemental_Table_4-Supplemental_Table_4_Functional_DEGs_in_L_reuteri_over_media_alone_annotations
Genes (160): ABTB3, ACER2, ACKR2, ADGRD1, ADGRG6, ADGRG7, ADGRL3, ADRA2C, AGT, AHR, ALOX5AP, APOA1, APOM, AQP1, AQP7, ARC, AREG, ARHGEF25, ARHGEF6, ATP12A, ATP2B3, AVP, B3GNT6, BST1, C1QTNF12, C5AR1, CCK, CCL2, CCL25, CCN1, CCN2, CCN4, CDHR1, CDK11A, CDK5RAP3, CDKL3, CDKL5, CEBPA, CELA3A, CGREF1, CHAD, CHRND, CLCA4, CLEC18B, CLIC4, CLPS, CNTFR, COL22A1, CX3CL1, CXCL2, CXCL3, CXCL8, CXCR3, DDTL, DEFA6, DRD1, DUOX2, EGFR, EHF, ETV2, F7, FGF19, FZD5, GALNT4, GAST, GCNT4, GIP, GNG8, GPR152, GRIK3, GRIK5, GRIN2A, HLA-DMA, HSPA13, HSPG2, ICAM1, IFITM1, IFNE, IL18BP, INHA, ITGB7, JAK3, KCNC1, KCNH8, KCNJ2, KCNN3, LAIR2, LGR4, LHB, LRP1, MADCAM1, MLN, MRGPRE, MT1E, MT1F, MT1G, MT1H, MT1M, MT2A, MUC17, MUC5AC, MUC5B, MUC6, NCR3LG1, NID1, NLGN3, NOS2, NPW, NPY, NRG4, NRTN, NTS, NTSR1, OAS2, OAS3, OPN3, OR2A7, OXT, P2RY1, PAQR5, PCDHB9, PCDHGA9, PCDHGB6, PDE11A, PLPPR3, RARB, RBP2, RGMA, RGR, RTN4RL2, S100A1, SCGB1C1, SCN1B, SCTR, SCUBE1, SEMA3C, SERPINB7, SHANK2, SLC12A2, SLC26A3, SLC28A3, SLC35D3, SLC38A4, SLC5A4, SLC6A13, SLC9B2, SLCO4C1, SST, TAC3, TLR4, TNFSF15, TRPC4, TRPV1, TRPV2, TSPAN11, TTYH1, UBASH3B, UBE4A, ULBP3, WNT7B

Column: FSB2-39-e70408-s001.xlsx-Supplemental_Table_4-Unnamed_2; FSB2-39-e70408-s001.xlsx-Supplemental_Table_4-Unnamed_22
Genes (165): ABTB3, ACER2, ACKR2, ADGRD1, ADGRG6, ADGRG7, ADGRL3, ADRA2C, AGT, AHR, ALOX5AP, APOA1, APOM, AQP1, AQP7, ARC, AREG, ARHGEF25, ARHGEF6, ATP12A, ATP2B3, AVP, B3GNT6, BST1, C1QTNF12, C5AR1, CCK, CCL2, CCL25, CCN1, CCN2, CCN4, CDHR1, CDK11A, CDK5RAP3, CDKL3, CDKL5, CEBPA, CELA3A, CGREF1, CHAD, CHRND, CLCA4, CLEC18B, CLIC4, CLPS, CNTFR, COL22A1, CX3CL1, CXCL2, CXCL3, CXCL8, CXCR3, DDTL, DEFA6, DRD1, DUOX2, EGFR, EHF, EPPK1, ETV2, F7, FGF19, FZD5, GALNT4, GAST, GCNT4, GDF10, GIP, GNG8, GPR152, GRIK3, GRIK5, GRIN2A, HLA-DMA, HSPA13, HSPG2, ICAM1, IFITM1, IFNE, IL18BP, INHA, ITGB7, JAK3, KCNC1, KCNH8, KCNJ2, KCNN3, LAIR2, LGR4, LHB, LOC102724197, LRP1, MADCAM1, MLN, MRGPRE, MSMB, MT-CO3, MT1E, MT1F, MT1G, MT1H, MT1M, MT2A, MUC17, MUC5AC, MUC5B, MUC6, NCR3LG1, NID1, NLGN3, NOS2, NPW, NPY, NRG4, NRTN, NTS, NTSR1, OAS2, OAS3, OPN3, OR2A7, OXT, P2RY1, PAQR5, PCDHB9, PCDHGA9, PCDHGB6, PDE11A, PLPPR3, RARB, RBP2, RGMA, RGR, RTN4RL2, S100A1, SCGB1C1, SCN1B, SCTR, SCUBE1, SEMA3C, SERPINB7, SHANK2, SLC12A2, SLC26A3, SLC28A3, SLC35D3, SLC38A4, SLC5A4, SLC6A13, SLC9B2, SLCO4C1, SST, TAC3, TLR4, TNFSF15, TRPC4, TRPV1, TRPV2, TSPAN11, TTYH1, UBASH3B, UBE4A, ULBP3, WNT7B
